Paper: PMC8352977
Source: Rummagene, which extracts columns of genes from supplementary tables. Genes are given as human symbols even where the study used another organism, and not in the table's order.

Column: 41368_2021_128_MOESM1_ESM.docx-0-Gene
Caption: by cigarette smoking, we performed a wound-healing assay to examine the migration ability of Leuk-**1**  Supplementary Table
Genes (9): OGDH, TNF, GK, SLC1A5, GPT, IL10, GLUD1, SLC7A5, GOT2
